Source: Rummagene, which extracts columns of genes from supplementary tables. Genes are given as human symbols even where the study used another organism, and not in the table's order.

Genes (693): AAAS AATF ACLY ACSL3 ACTB ACTN1 ACTR2 ADAM17 ADNP ADNP2 ADPGK AFG3L2 AGPS ALCAM AMPD2 AP2A1 AP2S1 APOBEC3B AQR AR ARID1B ARID5B ARK2N ARL6IP5 ASNS ASPH ASXL2 ATAD2 ATAD5 ATF6 ATF6B ATL3 ATP1A1 ATP1B1 ATP2A2 ATP5MF ATP6V1H ATRX AUTS2 AXL BAX BAZ1B BCAP31 BCAT1 BCL2L1 BCLAF1 BHLHE41 BLM BMP2K BMS1 BNC2 BRAT1 BRCA1 BRCC3 BRD4 BRD8 BSG CAMK2G CANX CASP8AP2 CAVIN1 CBL CCAR2 CCNL1 CCNT1 CCNT2 CCZ1 CDC20 CDC7 CDK1 CDK11B CDK12 CDK4 CDK9 CENPC CHD1 CHD4 CHD8 CHERP CKAP4 CLK1 CLK3 CLTC COPA COX4I1 CPSF1 CPSF3 CSE1L CSNK2A1 CTCF CTNNB1 CYB5R3 CYCS CYFIP1 CYRIB DAXX DCAF13 DCAF5 DCLRE1A DCLRE1B DCTN4 DDB2 DDOST DDX11 DDX42 DDX43 DDX5 DDX52 DERL1 DHCR7 DHRS2 DHX15 DHX38 DHX40 DHX9 DKC1 DNA2 DNAJB12 DNAJC10 DNMT3B DNTTIP2 DROSHA DTL DUSP11 DYRK1A E2F7 ECT2 EEF1A1 EEF1G EEF2 EIF3C EIF3E EIF3I EIF3L EIF4A1 ELP3 EMC3 EMD EME1 EMSY ENC1 EPHX1 ERGIC1 ERGIC3 ERLIN1 ESCO2 ESYT1 EXOSC10 EXOSC9 FADS2 FAM111A FAM76B FANCI FANCL FAR1 FARS2 FASN FASTKD2 FBN2 FBRS FBXL6 FBXO11 FEN1 FLII FLNA FOXM1 FRMD6 GALNT2 GANAB GAPDH GEMIN5 GLE1 GLG1 GLI4 GLYR1 GNAI2 GNAS GNL3L GOLT1B GPI GPX3 GPX8 GSE1 GTF2I GTF2IRD1 GTF3C1 GTF3C3 GTF3C5 GTPBP4 GZF1 H2AC14 H2AZ2 H2BC11 H3C15 H4C1 HACD3 HBP1 HDAC2 HDX HEATR1 HIF1A HIP1R HIPK1 HJURP HLA-B HMCES HMG20B HMOX1 HNRNPC HNRNPL HNRNPM HNRNPU HNRNPUL1 HR HSD17B11 HSDL1 HSP90AB1 HSPA1B HSPB1 IARS1 IFI16 IFT140 IK ILF2 INTS1 INTS13 INTS3 IP6K2 IPO7 IQSEC1 ITGA3 ITGB1 JMJD1C KDM1A KDM4A KDM5A KDM5B KIAA1586 KIF18A KIF23 KLHL24 KNL1 KPNB1 KTN1 LAMB2 LAMB3 LAMC1 LAMP1 LAS1L LBR LDHB LETM1 LMAN1 LMAN2 LOXL4 LRCH1 LRRC42 LRRC59 LSS LTBP4 M6PR MAD2L1 MAEA MAF MAGEA1 MAGEC1 MAGED1 MAGED2 MAGED4 MAGEF1 MAGT1 MARCHF7 MASTL MATR3 MBOAT7 MCAM MCM10 MCM2 MCM3 MCM7 MCU MECOM MECP2 MED12 MED16 MED23 MED6 MELK MEPCE MFN1 MFN2 MGA MIA3 MIS18BP1 MKI67 MLEC MORC3 MORF4L1 MRPS7 MSANTD4 MSH6 MT-CO2 MTCH2 MTPAP MTX1 MYBBP1A MYC NCAPD2 NCKAP1 NCLN NCOR2 NCSTN NDUFA9 NDUFB3 NEDD8 NEIL3 NET1 NFKB2 NFRKB NKD1 NKTR NLK NNT NOC2L NOC3L NOC4L NOL11 NOL6 NOMO1 NONO NOP14 NOP56 NOP58 NOVA2 NPAT NR3C1 NSDHL NSUN2 NSUN5 NUP107 NUP160 NUP188 NUP205 NUP210 NUP43 NUP85 NUP93 OGA OGDH OGT ORC3 OSBPL10 OXA1L P3H4 P4HA2 PAF1 PBXIP1 PCID2 PCYT1A PDCD7 PELP1 PES1 PGRMC1 PGRMC2 PHB2 PHF20L1 PHF21A PHF8 PIAS1 PIAS2 PIAS3 PIAS4 PIGK PKP2 PLEC PLK2 PLOD1 PLRG1 PML PNN POGZ POLD1 POLR2A POLR2B POLR2C PPP1CB PPP1R10 PPP2R5E PRAME PRDM15 PRICKLE3 PRKAA1 PRKDC PRMT2IP PRP4K PRPF38A PRPF40A PRPF8 PSMA2 PSMA5 PSMC5 PSMD1 PSMD12 PSMD2 PSMD3 PTRH2 QRICH1 QTRT2 RAB10 RAB11A RAB2A RAB39A RAB7A RAC1 RACK1 RAD18 RAD54L2 RADX RANBP2 RANGAP1 RARS1 RBAK RDH11 RECQL4 RERE RESF1 REV1 RFWD3 RFX1 RLF RMND1 RMP64 RNF111 RNF216 RNMT RPL10 RPL13 RPL14 RPL15 RPL24 RPL3 RPL4 RPL7A RPL8 RPN1 RPN2 RPP30 RPS11 RPS14 RPS16 RPS18 RPS8 RPSA RREB1 RRP12 RSBN1 RSF1 RTN4 SACM1L SAP130 SART1 SBNO2 SCAF11 SCCPDH SEC11A SEC22B SEC61A1 SEC63 SEL1L SENP1 SETDB1 SETX SF3B1 SGPL1 SHPRH SIMC1 SIN3A SKIL SLC25A3 SLC25A5 SLC27A4 SLC30A7 SLC39A6 SLC39A7 SLC3A2 SLFN5 SLU7 SLX4 SMARCAD1 SMC5 SMC6 SMPD4 SNRNP200 SP100 SP140L SPCS1 SPCS2 SPCS3 SPTBN1 SPTLC1 SRPRB SRRM2 SSR4 STIM1 STT3A SUMO1 SUMO2 SUMO3 SUN1 SUN2 SUPT16H SUPT20H SUPT7L SYNGAP1 TAF2 TARDBP TASOR2 TBL3 TECR TENT4B TEX10 TFIP11 TFRC THAP5 THOC2 TIMM21 TMED10 TMED9 TMEM33 TMEM43 TMEM65 TMPO TMX1 TMX3 TNRC18 TONSL TOP1 TOP2A TOP2B TOPORS TRA2A TRIB3 TRIM24 TRIM27 TRIM28 TRIM33 TRIM49D1 TSEN34 TSN TSPYL2 TUBA1B TUBB TYMS UBA2 UIMC1 UQCC1 URB2 USO1 USP11 USP22 USP34 USP42 UTP11 UTP18 UTP20 UTP4 VAPA VAPB VARS2 VDAC2 WDR18 WDR3 WDR33 WDR36 WDR6 WDR70 WRN XAB2 XAGE1A XBP1 XPC XPO1 XPO5 XRCC5 XRCC6 XRN2 YEATS2 YTHDC1 YY1 YY1AP1 ZBTB1 ZBTB12 ZBTB20 ZBTB25 ZBTB33 ZBTB35 ZBTB38 ZBTB5 ZBTB6 ZBTB8A ZCCHC7 ZEB1 ZFP14 ZFP30 ZFP62 ZFP69B ZFX ZKSCAN1 ZKSCAN2 ZKSCAN5 ZKSCAN8 ZMYM2 ZMYM3 ZMYM4 ZMYND11 ZNF106 ZNF107 ZNF112 ZNF12 ZNF121 ZNF140 ZNF142 ZNF189 ZNF195 ZNF202 ZNF221 ZNF224 ZNF225 ZNF227 ZNF24 ZNF250 ZNF251 ZNF256 ZNF267 ZNF28 ZNF280B ZNF280C ZNF280D ZNF281 ZNF283 ZNF316 ZNF322 ZNF33A ZNF347 ZNF37A ZNF383 ZNF384 ZNF397 ZNF420 ZNF426 ZNF440 ZNF445 ZNF451 ZNF460 ZNF462 ZNF468 ZNF473 ZNF480 ZNF518A ZNF518B ZNF525 ZNF529 ZNF532 ZNF544 ZNF548 ZNF551 ZNF566 ZNF585A ZNF587B ZNF629 ZNF644 ZNF652 ZNF658 ZNF662 ZNF664 ZNF687 ZNF697 ZNF7 ZNF711 ZNF765 ZNF766 ZNF773 ZNF780A ZNF780B ZNF800 ZNF81 ZNF814 ZNF827 ZNF841 ZNF850 ZNF860 ZNHIT6 ZXDC
Column: supp_TIR117.000152_4742_1_supp_6089_fw7v3b.xlsx-Co-modified_upon_MG132_pooled-Gene_information
Caption: Supplemental Data

Genes (32): ACTB CAVIN1 CTCF DHX15 H2AC14 H2BC11 H2BC12L H3C15 H4C1 LAMP1 LRCH1 MORC3 NUFIP2 NUP43 PML RNF111 RNF216 RPL13 SETDB1 SKIL SQSTM1 SUMO2 TOP2A TOPORS TRIM28 YY1 ZBTB38 ZNF202 ZNF280C ZNF451 ZNF518A ZNF687
Column: supp_TIR117.000152_4742_1_supp_6089_fw7v3b.xlsx-Co-modified_upon_DMSO_pooled-Gene_information
Caption: Supplemental Data

Genes (27): AGO2 AHI1 ALLC CAVIN4 CEP350 CIC CREB3L3 DDIT4 DOP1A EIF4G3 FGD4 H2BC14 HNRNPM LIPT1 MNDA MPHOSPH10 NIPSNAP1 P4HA2 RNF216 RPL15 RPS27A RPS3 SLX4IP SUMO1 SUMO2 SUMO3 UBA52
Column: supp_TIR117.000152_4742_1_supp_6091_fw7v3b.xlsx-RAW_GlyGly_K_Sites-Gene_names
Caption: Supplemental Data

Genes (8): CAVIN1 H2BC12L MORC3 PML SETDB1 SQSTM1 SUMO2 TOPORS
Column: supp_TIR117.000152_4742_1_supp_6083_5w7v35.xlsx-Co-modified_targets_upon_DMSO-Gene_information
Caption: Supplemental Data

Paper: PMC5724187 (part 2 of 2)
